Gene lists read by software from the paper's tables and supplementary files (Rummagene). Names were converted to human gene symbols, whatever the organism studied; row order is not kept.

Genes (7): CCR7, IL7R, LRRN3, MAP9, NMT2, NOG, TUBE1
Column: v1.xml-Table_2-Gene_Symbol

Paper: PMC2966033
